Paper: PMC11362533
Gene lists read by software from the paper's tables and supplementary files (Rummagene). Names were converted to human gene symbols, whatever the organism studied; row order is not kept.

Column: 41420_2024_2148_MOESM2_ESM.pdf-94-Epitope
Genes (6): ANPEP CD33 CD34 CASP3 IL3RA CD38
